Paper: PMC4303155
Gene lists read by software from the paper's tables and supplementary files (Rummagene). Names were converted to human gene symbols, whatever the organism studied; row order is not kept.

Column: cam40003-0878-sd1.docx-1-Target_gene
Genes (359): ABCC3 ACTN1 ACVR1 AGR2 AGTR1 ALMS1 AMIGO2 ANKFY1 APC APP ARFIP1 ARFIP2 ARID1A ARID2 ARL10 ARL5B ATF6B ATG3 ATG4D ATM ATP5F1B ATP6V1C1 ATXN1 BACH1 BCAT1 BCL2 BCL2L2 BET1 BIRC5 BIRC6 BRCA1 BRCA2 BRPF3 CAMTA1 CASP3 CBFB CCKBR CCN1 CCNA2 CD274 CD40LG CDC42 CDK10 CDK4 CDK5RAP3 CDK6 CDKN1A CDKN1B CDKN3 CEBPB CES1 CFH CHAF1A CHIC2 CKAP5 CLDN1 CLIC1 COL15A1 COL1A1 COL1A2 COL21A1 COL3A1 COL4A1 COL4A2 COL7A1 CPNE6 CPSF1 CPT1A CREBRF CSF1R CSNK1A1 CTLA4 CTNNB1 CUL4B CUX1 CXCL8 CXCR4 CYLD CYP51A1 DCAF7 DCBLD2 DET1 DHX40 DIPK2A DNAJB1 DNAJC19 DNMT1 DNMT3A DNMT3B DOCK4 DPH1 DPP7 DPYSL3 DSG2 DUSP1 EBP EDEM3 EDN1 EED EFNA1 EGFR EGR2 EHD1 EHD2 ELAVL4 ERBB4 ERMP1 ETS1 EZH2 FADD FADS1 FAF1 FAR1 FAS FBN1 FBN2 FBXW7 FGA FGB FGF20 FGF7 FGG FLI1 FMNL2 FOS FOXO3 FSCN1 FUS GALNT7 GALT GAPDH GCSAM GJA1 GNA13 GNAI2 GOLGB1 GORASP2 GRB2 HIVEP2 HLA-G HMGA2 HMGN1 HNF4A HNRNPD HPN HSD17B12 HSDL1 ICAM1 IER3 IFNGR1 IGF1R IGF2 IGFBP1 IKBIP IKBKB IKBKE IL1R1 INPP5D IRAK1 IRAK2 ISYNA1 JADE1 JAK2 JARID2 JUN KBTBD2 KCNH2 KDM3A KIF22 KLC1 KLF10 KRAS KRT80 LAMB3 LAMC1 LASP1 LAT2 LCLAT1 LDOC1 LPL LRP4 LY6K MAFB MAFG MAP3K8 MATR3 MBNL2 MCL1 MECP2 MED16 MEIS1 MET MLH1 MMP15 MMP23B MMP24 MOSPD2 MPZL1 MRPS27 MSH2 MSH6 MSI2 MT-CO2 MTA2 MTARC1 MTDH MUC17 MUC4 MYB MYC MYCN MYO10 MYO1E NACC1 NAMPT NARS1 NEK4 NFATC2IP NFE2L1 NFKB1 NPNT NR1I2 NT5E NUP93 P2RX7 PA2G4 PAPOLA PDE3A PDK1 PDLIM5 PELI1 PEX13 PHC2 PHF20 PICALM PIPOX PITX3 PKIA PKM PKN2 PLAG1 PLXND1 PODXL POLE3 POLE4 PPL PPP1R13B PPP5C PRAF2 PRKAR2A PRKCI PRKD2 PSMG1 PTEN PTGS2 PTPN11 PTPRJ RAB23 RAB27B RAB28 RAB34 RAB5A RAB5C RAB6A RAD51 RAI14 RASD1 RBM4 RCN2 RCOR1 RFX1 RHEB RHOA RICTOR RNF123 ROBO1 ROCK1 RPS6KA5 RUNX2 RXRB SACM1L SCAMP1 SDCBP SELE SERPINE1 SERTAD2 SH3BP4 SKI SLC25A40 SLC30A1 SLC39A10 SMAD1 SMAD2 SMAD4 SMAD5 SNAP29 SNX1 SOCS1 SOX6 SP1 SPARC SPI1 SRSF10 STAM2 STMN1 SUZ12 SYNE2 SYPL1 TAB2 TACSTD2 TAF4B TBCA TDG TFAP2C TGIF2 THEMIS2 TIMM8A TLE4 TLR2 TLR4 TM6SF1 TMT1A TNFRSF10A TOB2 TP53 TP53INP1 TRAF6 TRAM1 TRIM32 TRIP13 TSHZ3 TSPAN3 TSPYL1 TUSC2 TWF1 TXNDC12 TXNRD1 UBE2I UBE2J1 UFL1 UMPS UQCRFS1 USO1 VAMP3 VEGFA VEZF1 VOPP1 WDFY1 WDR6 WNT4 YAP1 YY1AP1 ZAP70 ZIC3 ZNF175 ZNF208 ZNF236 ZNF302 ZNF652

Column: cam40003-0878-sd1.docx-2-Target_gene
Genes (487): ABCA8 ABCC1 ABCC3 ABCG2 ACTR1A ACVR2B AKAP9 AKT1 AKT3 ALCAM ANAPC16 ANKRD46 ANLN ANP32A AP2M1 APAF1 APC API5 APP ARF4 ARID4B ARIH2 ARPC5L ASXL2 ATAT1 ATF6 ATM ATP10D ATXN1 ATXN7 B3GALNT1 BACE1 BAMBI BAP1 BARD1 BASP1 BBC3 BCL2 BCL2L11 BCL2L2 BGLAP BIRC5 BMF BMI1 BMPR2 BNIP2 BNIP3 BRCA1 BRD3 BTG2 BTRC C1D CADM1 CAPZA1 CARD8 CCL1 CCL20 CCL26 CCN2 CCND1 CCND2 CCND3 CCNE1 CCNF CCNL1 CCR1 CD164 CD40 CDC14A CDC14B CDC25A CDC42 CDC7 CDH1 CDH2 CDK2AP1 CDK6 CDKN1A CDKN1B CDKN1C CDX2 CEP63 CHEK1 CHUK CKAP4 CLCN3 CLIC1 CNN3 CNOT8 CORO1A CORO2B CPAP CPEB2 CREBL2 CRIM1 CRKL CSRNP3 CUL2 CUL3 CUL5 CXCL12 CXCR4 DAPK1 DAXX DDIT4 DDOST DDR1 DDX3X DEMA1 DERL1 DICER1 DIO1 DIPK1A DIRAS3 DLG5 DMTF1 DNAJC27 DNMT3A DOCK4 DOCK5 DOCK7 DTL DUSP10 DUSP5 DUSP6 E2F1 E2F2 E2F3 E2F5 ECHDC1 EDN1 EDNRA EFNB2 EGFR EGLN3 EGR1 EGR2 EIF2S1 EIF4A2 ENOSF1 ENTPD3 EOMES EP300 EPB41L3 EPHB4 ERBB2 ERBB4 ERCC3 ERCC4 ERLIN2 ESR1 ESR2 ETS1 ETS2 EYA4 EZH2 FAS FBXO31 FBXW7 FGF7 FGFR1 FGFR3 FLT1 FMOD FN1 FOS FOSB FOXO1 FOXO3 G6PC1 GATA4 GATA6 GOLGA5 GOLGA6A GOLPH3L GPR137B GRIA1 GTF2H1 H3-3B HACE1 HBEGF HDHD2 HELLS HERC6 HES1 HIF1A HIPK2 HIPK3 HMGA2 HNRNPK HOXA1 HOXA10 HOXA5 HOXB5 HPF1 HRAS HRH1 HSDL2 HSF2 HSP90B1 HSPA1A IBSP ICAM1 ID1 IGF1 IGF1R IKBKB IL10 IL13 IL1A IL1B IL6R ING4 IRF2 IRS1 IRS2 ISCU ITCH ITGA5 ITGA9 ITGB8 ITPR1 JAG1 JAK1 JMY JUN JUNB KAT2B KDR KIDINS220 KIF20B KIF23 KIT KLF2 KLF4 KLK10 LDAH LIF LMNB2 LMO2 LOXL2 LRG1 LRRFIP1 LYSET MAD2L1 MAFB MAP2K1 MAP2K3 MAP3K1 MAP3K11 MAP3K12 MAP3K7 MAPK1 MAPK8 MAPK9 MARCKS MATR3 MCL1 MCM10 MDM4 MECP2 MED6 MEF2C MEF2D MEOX2 MERTK MIS12 MMP13 MN1 MSH2 MSH6 MSN MTAP MTNAP1 MTOR MUC17 MYB MYC MYLIP MYT1 NABP1 NAIP NCAPG NCOA3 NCOA6 NCOR2 NDST1 NFIA NFIB NFIX NFKB1 NIPAL2 NIT1 NKRF NLK NPAT NR3C1 NR4A2 NRAS NT5DC1 NTRK3 ODC1 OMA1 OSGEPL1 PABIR3 PAK1 PANX1 PAX3 PCBP1 PDCD4 PDCD6IP PDE2A PDGFRB PDHA2 PERP PFN2 PHB1 PHKB PIAS1 PIAS3 PIK3R4 PIM1 PKD2 PLAG1 PLAT PLEC PLK1 PLOD3 PLXNB1 PMS1 PNN POU4F2 PPARA PPARG PPARGC1A PPIF PRAP1 PRIM1 PRIMPOL PRMT5 PROX1 PRPF38A PSME3 PTEN PTP4A3 PTPN11 PTPN12 PTPN13 PTPN22 PTPRN2 PTPRO PTX3 PWWP2A PYM1 RAB21 RAB2A RAB9B RABGAP1 RAC1 RACGAP1 RAD51C RAF1 RALA RANBP3 RASA1 RASGRP1 RAVER2 RB1 RBL1 RBL2 RECK RERE REST RHOA RHOB RHOT1 RIDA RNASEL RND3 RNF2 RPS7 RRM1 RTN4 RUNX1 RUNX2 SELE SEMA4D SEPTIN10 SERPINB5 SERPINE1 SETD4 SIAH1 SIRT1 SIX1 SKAP2 SLC2A4 SLC35A1 SLC35B3 SLC75A1 SLC7A5 SMAD4 SMARCA2 SMARCA4 SMARCB1 SNCA SOCS1 SOCS2 SOX4 SOX5 SOX9 SP1 SP3 SP4 SP7 SPARC SPATS2L SPI1 SPPL3 SPRY2 SRGAP1 SRSF1 STAT3 STMN1 STX7 TCEAL1 TFF2 TFG TGFBI TGFBR2 TGFBR3 TGIF1 THBS1 THRA THRB TIA1 TIAM1 TICAM1 TIMP2 TIMP3 TLR4 TM9SF3 TMC7 TMEM184B TNC TNFAIP3 TNFSF10 TNFSF11 TNFSF12 TOPORS TP53 TP53BP2 TP53INP1 TP63 TPI1 TPM1 TRA2B TRMT13 TSC22D3 TSPYL2 TUSC2 UBE2F UCP2 UGDH UGP2 USF2 VEGFA VPS45 WASF3 WDR4 WDR44 WEE1 WFS1 WIPF1 WNK1 WNT3A WT1 XBP1 XPA YES1 ZBTB10 ZEB1 ZEB2 ZFPM2 ZNF559 ZNF763 ZNFX1 ZNRD2

Column: cam40003-0878-sd1.docx-3-Target_gene
Genes (698): ABCA1 ABCB1 ABCB9 ABCC1 ABCC4 ABCE1 ABCF2 ABHD10 ABL1 ACP2 ACTR1A ACVR1B ACVR2A ACVR2B ADAM12 ADCY6 ADPGK ADSS2 AGO1 AGO4 AIFM3 AKAP12 AKT1 AKT2 ALG3 AMMECR1 ANAPC16 ANLN ANPEP AP2A1 APC APP AQP1 AQP4 ARHGDIA ARHGEF3 ARID3B ARID4B ARL2 ARNT ASXL2 ATF6 ATG9A ATP11C ATP2A2 ATRX ATXN1 AURKB AXIN2 BACE1 BAK1 BAP1 BBC3 BCL2 BCL2L1 BCL2L11 BCL2L2 BCL3 BCL6 BDNF BECN1 BIRC3 BIRC5 BMF BMI1 BMP1 BMPR1B BMPR2 BNIP3 BRCA1 BRD3 BTRC C1D C5orf15 CA12 CAB39 CACNA2D1 CADM1 CAPRIN1 CARD19 CARD8 CASC3 CASP3 CASP8 CASP8AP2 CASP9 CAV1 CBFB CBX1 CBX7 CCL5 CCNA2 CCND1 CCND2 CCND3 CCNE1 CCNE2 CCNF CCNT2 CD34 CD40 CD44 CDC14A CDC14B CDC25A CDC25C CDC34 CDC42 CDCA4 CDCP1 CDK10 CDK2 CDK4 CDK5RAP1 CDK6 CDKN1A CDKN1B CDKN1C CDKN2A CDX2 CDYL CEBPA CEBPB CEP63 CEP72 CFL2 CGN CHD1 CHD9 CHEK1 CHORDC1 CHUK CLASP2 CLINT1 CLOCK CNOT9 CNPY4 COL1A1 COL1A2 COL3A1 COL4A1 CORO1A CPAP CPEB2 CPEB4 CPNE8 CREB1 CREBL2 CRHBP CRKL CSHL1 CTBP2 CTSL CUL5 CYLD CYP24A1 DAB2IP DAP DDAH1 DEMA1 DENND6A DFFA DGAT1 DHFR DICER1 DIPK1A DIRAS3 DLL1 DLX5 DNAJB11 DNAJB4 DND1 DNMT1 DNMT3A DNMT3B DOCK7 DPY19L1 DTL E2F1 E2F2 E2F3 E2F5 E2F6 ECHDC1 EDNRA EFNA3 EGFR EGR1 EGR3 EID1 EIF3J EIF4A1 EIF4E EIF4EBP1 ELAVL1 ELK3 ELMOD2 EMP1 EP300 EPHA2 EPHA5 ERBB2 ERBB3 ESR1 ETS1 EWSR1 EYA4 EZR F2 FABP4 FAF1 FBXW7 FEN1 FGA FGB FGF2 FGFRL1 FGG FHIT FLI1 FN1 FNDC3B FOS FOSL1 FOXA1 FOXO1 FOXO3 FOXP1 FRG1 FSCN1 FURIN FXR2 FZD7 G3BP1 GAB2 GALNT1 GALNT7 GATA6 GDAP1 GFM1 GFPT1 GLI1 GNAI2 GNL3L GOLGA5 GOLPH3L GPAM GPD1 GPD1L GPD2 GRIA2 GRIN2A GRM7 GRN GSTM4 GTF2H1 H2AX H3-3B HACE1 HARS1 HARS2 HDHD2 HECTD1 HERC6 HIF1A HIPK3 HK2 HMGA1 HMGA2 HMOX1 HNF4A HNRNPDL HNRNPM HOXA1 HOXA3 HOXA9 HPF1 HRAS HSDL2 HSP90B1 HSPA1A HSPB6 HTR1B ICAM1 IDH1 IFNB1 IFRD1 IFRD2 IGF1R IGF2 IGF2BP1 IGF2R IL13 IL6 IMPA1 IMPDH2 IPO4 IRAK1 IRF4 IRS1 IRS2 ISCU ITGA2 ITGB1 ITGB3 ITGB8 JAG1 JUN KAT2B KCNN4 KCNS3 KHSRP KIF2A KIT KLF13 KLF4 KLF5 KLK10 KLK6 KPNA3 KRAS KRT7 KRT85 LACTB LAMC1 LAMTOR2 LAMTOR3 LAMTOR5 LDAH LIF LIMCH1 LIN28A LIN28B LMNB2 LPL LRP1 LRRC8C LRRFIP1 LTN1 LUZP1 LYPLA2 LYSET MACC1 MAGEA12 MAGEA2 MAGEA3 MAGEA6 MAP1A MAP2K1 MAP3K10 MAP3K9 MAPK1 MAPK14 MAPK7 MAT2A MBNL1 MCL1 MCU MDGA1 MDM4 MECP2 MEIS1 MET MIB1 MID1IP1 MIF MITF MKNK2 MLEC MLLT11 MMP1 MMP10 MMP15 MMP16 MMP2 MMP24 MMP9 MMS19 MNT MPDU1 MPL MRE11 MRPL20 MSH2 MT-CO2 MTNAP1 MTSS1 MTUS1 MTX3 MUC1 MYB MYC MYCN MYLIP MYO10 MYO6 MYORG MYRF N4BP1 NAA15 NAA25 NANOG NAPG NCAM1 NCEH1 NCOA3 NEFM NF2 NFAT5 NFIA NFKB1 NHERF2 NID1 NIPAL2 NIPBL NKIRAS2 NLK NOB1 NOTCH1 NOTCH2 NOTCH4 NOVA1 NPC1 NPR1 NPR3 NPTX1 NR1I2 NRAS NT5C3A NT5DC1 NT5E NTRK3 NUCB1 NUCLEOLIN NUFIP2 OMA1 OSGEPL1 OTUB1 P4HA2 P4HB PABIR3 PABPC1 PAFAH1B2 PANX1 PARP8 PBRM1 PDCD4 PDCD6 PDCD6IP PDGFA PDGFRA PEA15 PEX11B PGM1 PHKB PHLDB2 PIGF PIM1 PISD PLA2G4B PLAG1 PLAU PLEKHA8 PLK1 PMS1 PNN PNPLA6 POGLUT3 POLD1 POLR3D POU5F1 PPARG PPAT PPIF PPM1D PPP1CA PPP1R13B PPP2R2A PPP2R5C PPP3CA PPP3R1 PRAP1 PRDM1 PRIM1 PRIMPOL PRKRA PRMT5 PRPF40A PSAT1 PTAR1 PTCD3 PTCH1 PTEN PTGFRN PTGS2 PTK2 PTPA PTPN1 PTPRK PTRH1 PURA PWWP2A QSOX2 RAB14 RAB1B RAB21 RAB27B RAB30 RAB9B RAD23B RAD51C RAD52 RAF1 RARA RARG RARS1 RAVER2 RB1 RBMS1 RECK RERE RFT1 RHOC RHOT1 RIDA RNASEL RNF144A RNF2 ROBO2 ROCK2 RPL29 RPS6KA1 RRP36 RTN4 RUNX2 S100B SAMD10 SEC11C SEC23A SEC24A SEC62 SEH1L SEL1L SELE SELENOI SERPINE1 SERPINE2 SERTAD2 SFPQ SGPL1 SHOC2 SIRT1 SKAP2 SLC11A2 SLC12A2 SLC12A4 SLC16A3 SLC20A1 SLC25A22 SLC35A1 SLC35A4 SLC35B3 SLC38A1 SLC38A2 SLC38A5 SLC45A3 SLC4A10 SLC4A7 SLC7A1 SLC7A11 SLC7A5 SLC7A6 SMAD1 SMAD4 SMARCD2 SMC1A SMCHD1 SMO SOCS1 SOCS3 SOD2 SOX2 SP1 SPI1 SPOUT1 SPTLC1 SQSTM1 SRGAP1 SRPRA SRPRB SRSF2 STAT1 STAT3 STAT5A STK3 STMN1 STRN STX1A STX7 SYPL1 SYT1 TAC1 TBC1D1 TBCB TCEAL1 TCL1A TERT TET1 TEX261 TFRC TGFB1 TGFB2 TGFBR2 THBS1 THEM4 TIA1 TIMP3 TIRAP TJP1 TMCO1 TMED10 TMED2 TMED3 TMED7 TMEM109 TMEM41B TMEM43 TMEM59 TMEM87A TMOD3 TNFAIP2 TNFAIP3 TNFRSF10B TNFRSF6B TNFSF10 TNFSF9 TNPO1 TNRC6A TOMM34 TOR4A TP53 TP53I11 TP53INP1 TP63 TPI1 TPM3 TPPP3 TRAF6 TRIB3 TRIM71 TRMT13 TSC22D3 TUSC2 TWF1 TXN2 UAP1 UBAP1 UBE2Q1 UBE2S UBE2V1 UBE4A UBQLN1 UGDH UGP2 UHRF2 ULBP2 ULK3 UTP15 VAMP2 VDR VEGFA VPS45 VSNL1 VTI1B WASF3 WDR82 WEE1 WIPF1 WNT1 WNT3A WNT5A WT1 XPA YES1 YIF1B YY1 ZAP70 ZBTB18 ZEB1 ZEB2 ZFP36L1 ZFPM2 ZNF148 ZNF384 ZNF559 ZNF622 ZNRD2 ZYX
